Gene lists read by software from the paper's tables and supplementary files (Rummagene). Names were converted to human gene symbols, whatever the organism studied; row order is not kept.

Genes (36): AGER, SLC38A12, BMPR2, ZNF181, LRFN4, KDM4B, RNF212, PHACTR3, SPNS1, SERGEF, TRPV4, RBM41, TNFRSF18, KLHL12, KLHL8, UBTD1, APLF, IL1R2, ZWILCH, RAB3A, MYO1D, LDLR, UTP3, RFLNB, GPT, CEP85L, SRR, FBH1, WTIP, FAXC, RERGL, ATG2A, CLEC2D, SLC45A3, KLC3, SIN3B
Column: 41392_2023_1511_MOESM2_ESM.xlsx-E6b_Regulatory_unit_top_genes-Unnamed_1056
Caption: to various clusters using well-established sets of marker genes (Fig. 3c and Supplementary Data **1**)  Supplementary Data 1

Genes (38): MB21D2, ARL5B, CCL4, TMEM52B, CD226, RANGRF, MYL9, ZNF417, PNRC1, ZNF697, CBX4, ZFX, TMEM131L, B3GALT1, THAP10, LHFPL6, SMTN, FBXO30, PPM1N, EXOSC9, CCL4L2, TNIP3, MCM8, CD244, HACE1, IL17RB, ZNF691, COXFA4L2, DES, TBC1D23, ABLIM3, ZNF592, DMC1, RNASEK, NAIP, SHROOM3, CRTC3, ACTA2
Column: 41392_2023_1511_MOESM2_ESM.xlsx-E6b_Regulatory_unit_top_genes-Unnamed_1057
Caption: to various clusters using well-established sets of marker genes (Fig. 3c and Supplementary Data **1**)  Supplementary Data 1

Genes (38): SCN3A, ADCY4, CACNA1B, XKR7, NALF1, SCG5, SNAP25, MB, PROX1, CACNB3, NRXN1, TLE6, APLP1, TAGLN3, CNTNAP2, ZACN, CLGN, MYO1A, AMT, PRSS22, FBXL16, CDKL2, F8, DYRK1B, AGPAT4, GAL3ST1, SPIRE1, TRMT11, BEX1, NFASC, IGSF8, SCAMP5, ADCY1, NR0B1, FBXW7, LINGO2, SLC9A6, FOXA2
Column: 41392_2023_1511_MOESM2_ESM.xlsx-E6b_Regulatory_unit_top_genes-Unnamed_1058
Caption: to various clusters using well-established sets of marker genes (Fig. 3c and Supplementary Data **1**)  Supplementary Data 1

Genes (47): NAT10, ADRA2C, NEXN, ALDH1B1, SYNPO2, FHL1, LTBP1, TANGO6, ARMCX4, TPM2, POTEM, GALNT18, CRIP3, TCEAL4, RXYLT1, ACTG2, MED22, ITGA8, IL31RA, BAG2, SCUBE2, PRKX, GNGT1, ENC1, TCEAL1, TAGLN, PCDHB13, DES, SYT13, PPP1R12B, EFHD1, ITGA1, PELO, ECHDC3, BEST3, CFTR, PDLIM3, SLMAP, SMTN, AP1S2, MSANTD4, PRKCB, TMSB15A, PSTPIP1, ELN, TSLP, SYDE1
Column: 41392_2023_1511_MOESM2_ESM.xlsx-E6b_Regulatory_unit_top_genes-Unnamed_1059
Caption: to various clusters using well-established sets of marker genes (Fig. 3c and Supplementary Data **1**)  Supplementary Data 1

Genes (40): FAM153A, ZNF512B, RELA, TMEM97, HIF3A, PISD, FAHD1, GSN, TEX15, NCOA7, TET1, RGS3, COMP, SIT1, NIPSNAP1, PASK, FBLN5, NKX6-1, ADH1A, RSPO3, PCYOX1L, BCAR3, SHROOM4, SMYD4, MTMR6, FAM167B, KIAA0753, ZNF613, ANKRD50, FOXO1, TBKBP1, SLC25A15, FGD6, ECM2, RASA2, SYT12, ADGRL2, ELFN1, RFX1, MAP3K7CL
Column: 41392_2023_1511_MOESM2_ESM.xlsx-E6b_Regulatory_unit_top_genes-Unnamed_1060
Caption: to various clusters using well-established sets of marker genes (Fig. 3c and Supplementary Data **1**)  Supplementary Data 1

Genes (43): CEP72, MAMDC2, ZNF839, INTS2, RGS5, ZNF354B, TCP11, FOXA3, RAB33B, LTN1, USH1C, CARF, NEMP2, CCNYL1, HCFC1, TGFB3, LEAP2, E2F6, DTNBP1, EBLN2, VAV3, SLC2A9, CATSPERG, SCML1, MS4A14, RMP64, ARID5A, TOPORS, KCNK2, NPL, PGAM2, FBLIM1, GOLT1A, PSIP1, TKFC, UST, RMND5A, FAM241A, PABIR3, CHRNB1, CCR5, HOMER1, SCN4B
Column: 41392_2023_1511_MOESM2_ESM.xlsx-E6b_Regulatory_unit_top_genes-Unnamed_1061
Caption: to various clusters using well-established sets of marker genes (Fig. 3c and Supplementary Data **1**)  Supplementary Data 1

Genes (36): SLC66A1, INPP5J, BRMS1, ACTR3B, SMAD9, TBCE, OSGIN1, ESRRG, CLCA4, CUL7, ZNF227, OGG1, ARSK, ZNF133, ARHGEF40, NOTCH3, ZNF628, VMAC, ID4, SC5D, WDR5, ZDHHC23, MSTN, ZNF829, SLC2A4RG, AKR1B10, TBX1, CCDC9B, KDR, SLC48A1, SLC44A5, COL9A2, RBMS3, PNPLA7, DPY19L3, OCRL
Column: 41392_2023_1511_MOESM2_ESM.xlsx-E6b_Regulatory_unit_top_genes-Unnamed_1062
Caption: to various clusters using well-established sets of marker genes (Fig. 3c and Supplementary Data **1**)  Supplementary Data 1

Genes (33): ADAM33, NANOS3, FER, HTR1F, MCPH1, CCDC9, CXCL6, APBA2, KCNK15, SH2D2A, GSTM3, MARK1, ING1, C16orf89, TGDS, RBM18, ECI2, ZNF45, TSPAN12, PTPRD, SLC28A2, GZMH, HOOK1, ADH1A, SAMD13, ZNF683, YAF2, RHCE, CISH, SCN8A, ZNF184, SNAI3, NOC3L
Column: 41392_2023_1511_MOESM2_ESM.xlsx-E6b_Regulatory_unit_top_genes-Unnamed_1063
Caption: to various clusters using well-established sets of marker genes (Fig. 3c and Supplementary Data **1**)  Supplementary Data 1

Genes (39): FECH, HNRNPU, R3HDM1, INTS2, TACC2, CPNE7, IGIP, GORASP2, MLLT3, JUN, KLHL22, SEC23IP, THSD7A, FCHSD1, HEATR6, POLR3A, HLF, CD200R1, ZSWIM9, USP6, GPATCH1, ZBTB4, POU5F1B, PABIR2, HCAR1, ZDHHC9, SEMA4G, TNRC6C, POLR3B, FAM76B, BAHD1, CAMTA2, ZNF148, DCUN1D2, C14orf39, ARHGAP39, USP4, GTF2E2, UTP25
Column: 41392_2023_1511_MOESM2_ESM.xlsx-E6b_Regulatory_unit_top_genes-Unnamed_1064
Caption: to various clusters using well-established sets of marker genes (Fig. 3c and Supplementary Data **1**)  Supplementary Data 1

Genes (47): TSC22D1, SNCA, PAQR7, FAT2, ECHDC3, GOLGA6L4, MRGBP, ICAM4, RAC3, GSTO2, DLK2, KRT5, BCL11A, EDARADD, TPRG1, SLC5A7, FLRT3, TSLP, KRT14, COL4A5, ARK2C, PDGFA, LILRA4, PDRG1, NKX2-1, P3H4, LOXL1, TNC, TMEM132A, ZNF256, C1QTNF4, TP63, HSPA2, SEMA5A, PTPRZ1, NPM1, HEATR1, SELL, FOLR1, PKP1, CCNB1IP1, KRT15, NTF4, THSD4, CYP2W1, PDPN, MBTD1
Column: 41392_2023_1511_MOESM2_ESM.xlsx-E6b_Regulatory_unit_top_genes-Unnamed_1065
Caption: to various clusters using well-established sets of marker genes (Fig. 3c and Supplementary Data **1**)  Supplementary Data 1

Genes (42): ZNF551, TMEM116, POLR3C, NCOR2, FADS1, MAN2A2, SLC38A7, ZNF16, TMEM238, DCAF15, MBOAT7, ZNF668, ZNF286A, ITGB6, CXCL12, LDB3, CRLF1, AFG2B, SIAH1, FOXE1, ACSS2, EXOC2, CC2D1A, KIF26A, APOD, DHFR2, TECPR2, IPO9, FGFBP2, DCUN1D2, ZNF496, RNF121, PLCG1, ERVW-1, RFC5, CPSF4, ZNF587, PTPN4, NEK8, PFKFB4, SMCO2, ZFP14
Column: 41392_2023_1511_MOESM2_ESM.xlsx-E6b_Regulatory_unit_top_genes-Unnamed_1066
Caption: to various clusters using well-established sets of marker genes (Fig. 3c and Supplementary Data **1**)  Supplementary Data 1

Genes (45): TCF24, SHISA4, ZMPSTE24, CCDC8, ACAD10, QSOX2, CLDN9, ADGRA3, DLGAP1, KLHL28, NRG2, FHIP1B, PRMT9, ZNF135, TEDC2, ZNF491, C11orf24, THNSL1, MAVS, APOBR, ZRSR2, CSTF2T, KANSL1L, PHKA1, HAUS5, SPNS3, SERHL2, LYRM4, NCS1, BBS7, DNAJC27, ALKAL1, EDC3, KCNH3, RAB3B, FST, SSUH2, RND2, HEY2, PAX1, RAET1G, MKRN2OS, CCN2, SPSB1, AREL1
Column: 41392_2023_1511_MOESM2_ESM.xlsx-E6b_Regulatory_unit_top_genes-Unnamed_1067
Caption: to various clusters using well-established sets of marker genes (Fig. 3c and Supplementary Data **1**)  Supplementary Data 1

Genes (41): ZNF304, ZDHHC19, KAT8, APBB1IP, RASSF4, RGS7BP, ALKBH2, MOB3C, DTNBP1, TTC21B, GPR82, EDNRA, MEI1, POLR3D, PDE3B, BBS5, GRB2, RIF1, SLC66A3, EXOC8, ATP1A2, TMEM39B, RIC8B, TASL, TMEM52B, CTAGE1, ZNF804A, PTGFR, RAB39A, TBC1D22B, DEPDC5, OXNAD1, NPAS3, USPL1, FRS2, PBX3, KIF4A, SPPL2A, RSPO3, FAM13B, ALG9
Column: 41392_2023_1511_MOESM2_ESM.xlsx-E6b_Regulatory_unit_top_genes-Unnamed_1068
Caption: to various clusters using well-established sets of marker genes (Fig. 3c and Supplementary Data **1**)  Supplementary Data 1

Genes (39): PCDHB11, TPH1, FAXC, SACK1A, WNT2B, DEFB1, PDZK1IP1, HRH4, EFS, FGF9, UBA3, RNF17, FAM178B, TMEM267, DNAAF2, POLR1F, HECTD3, FASTKD2, SPIC, UPK1B, ZNF222, SOX7, PRTG, KIF15, SERPINB4, LARGE2, RPP21, LYPD3, TM7SF2, ZNF559, IL20RB, FAHD2B, EPHX2, TRMO, BMP7, NOS2, APEX1, CRYM, TLR5
Column: 41392_2023_1511_MOESM2_ESM.xlsx-E6b_Regulatory_unit_top_genes-Unnamed_1069
Caption: to various clusters using well-established sets of marker genes (Fig. 3c and Supplementary Data **1**)  Supplementary Data 1

Genes (38): CDCA7, ATAD1, CD226, CYP4V2, SRRD, MRFAP1L1, FANCE, BAHD1, EFNB1, BCLAF3, SMARCC2, PTPRZ1, KLHL27, PCDH20, DNAJC24, ANKRD23, NPAS3, CCDC28B, TRIM73, ZNF486, MYBPC3, FLRT3, CCDC93, SEMA6C, CPO, USP12, GALM, FMO2, RBM4, THSD4, SMC2, CHP2, ZNF432, TEX10, SLC2A9, ZNF471, ZNF485, STARD4
Column: 41392_2023_1511_MOESM2_ESM.xlsx-E6b_Regulatory_unit_top_genes-Unnamed_1070
Caption: to various clusters using well-established sets of marker genes (Fig. 3c and Supplementary Data **1**)  Supplementary Data 1

Genes (30): PDSS1, H2AC8, ZNF774, RORB, HPS6, ZNF264, H4C2, CD1C, GTF3C5, RBL1, DHRS12, H2BC5, CYTIP, CSF2RA, IPO11, H1-2, GATB, ADH6, TMEM270, MECR, LAMA3, RIC8B, ABHD5, SYNE4, CRCP, TSTD3P, NT5DC3, TRADD, PRDM11, TEPSIN
Column: 41392_2023_1511_MOESM2_ESM.xlsx-E6b_Regulatory_unit_top_genes-Unnamed_1071
Caption: to various clusters using well-established sets of marker genes (Fig. 3c and Supplementary Data **1**)  Supplementary Data 1

Genes (37): SCAMP5, VNN2, CD200R1, NHS, FRAT1, CABLES1, TFPI2, PREB, WDR3, ZNF793, IPMK, IDS, RASAL2, BMERB1, PPP1R12C, C20orf202, ZFP90, SNX11, ARHGEF25, PEAR1, ARHGAP39, KIAA2013, POU2AF2, CXorf58, FAAP100, NCBP3, PGAM2, NADK2, LRRC36, BLK, MACIR, CLK2, URB2, CWH43, PPAN, TNNI3, ZNF680
Column: 41392_2023_1511_MOESM2_ESM.xlsx-E6b_Regulatory_unit_top_genes-Unnamed_1072
Caption: to various clusters using well-established sets of marker genes (Fig. 3c and Supplementary Data **1**)  Supplementary Data 1

Genes (38): ZNF19, GNG2, CSF1R, SUCNR1, SYT1, MOCS3, VWA5B2, ENO4, CCDC121, SNPH, MED20, NRSN2, SLF1, CD96, FAM20C, CACNA1H, MLH3, RAB3B, MRE11, PDZD4, SCN9A, LFNG, RIN1, CEP44, TRIM37, NUDT19, MED27, GLB1L2, WDHD1, SPEG, GFRA3, CFAP92, GIPC2, SMAD9, PARD6G, ZBTB37, CDC25A, MICU3
Column: 41392_2023_1511_MOESM2_ESM.xlsx-E6b_Regulatory_unit_top_genes-Unnamed_1073
Caption: to various clusters using well-established sets of marker genes (Fig. 3c and Supplementary Data **1**)  Supplementary Data 1

Genes (46): IL4I1, CREM, ZNF267, RAMP1, ARHGAP31, MEF2C, BANP, RASSF5, ARID3A, ADAM19, CD86, SOCS2, TASL, HMCES, PDE4B, MCOLN2, REL, NR4A3, NFKB1, IL2RG, ASMTL, IL7R, MOB3B, RELT, NEDD4, SERPINB9, IL1RN, PDE4A, IFITM2, GPR183, PTGIR, ZMIZ1, MS4A14, TNFAIP8, FPR1, MALT1, TRAF5, IRF4, HAPLN3, P2RY10, CPLX1, GPR132, CEACAM4, CD5, ADGRE2, CST7
Column: 41392_2023_1511_MOESM2_ESM.xlsx-E6b_Regulatory_unit_top_genes-Unnamed_1074
Caption: to various clusters using well-established sets of marker genes (Fig. 3c and Supplementary Data **1**)  Supplementary Data 1

Genes (39): FXYD1, ADGRL1, CCDC71L, GARIN5A, SRARP, ATP6V1G3, RIGI, ADAMTS17, FAM81A, ZNF417, CRTC3, WFS1, CYP2C8, ZNF649, AGER, ZNF497, ZMAT1, CAPRIN2, AXIN2, TNIK, EHD3, PLBD2, OGN, LCMT2, CX3CL1, MICAL3, ZMYM3, MIXL1, CCK, SMTN, MMP13, AEN, CD27, WDR97, HAUS3, SHE, RAB6B, MYH11, ABCA2
Column: 41392_2023_1511_MOESM2_ESM.xlsx-E6b_Regulatory_unit_top_genes-Unnamed_1075
Caption: to various clusters using well-established sets of marker genes (Fig. 3c and Supplementary Data **1**)  Supplementary Data 1

Genes (39): SH3D19, TCP11L2, ZNF653, LRRC8B, EXOSC10, PPP1R36, SLC43A1, ZFAND4, CYP2A6, NXPE2, EPHX4, SLC39A10, ABAT, TRPS1, TFCP2, SUPT3H, MYBPC2, ZNF497, RHEX, SYNM, CRX, ZDHHC1, C1QTNF1, SCN7A, PSPH, STK36, TRMO, DPY19L3, SCAPER, DUS2, FHIP1A, C7, HSPA5, KLHL29, ASCC3, NEK4, KATNAL1, IL19, ZNF45
Column: 41392_2023_1511_MOESM2_ESM.xlsx-E6b_Regulatory_unit_top_genes-Unnamed_1076
Caption: to various clusters using well-established sets of marker genes (Fig. 3c and Supplementary Data **1**)  Supplementary Data 1

Genes (33): ZNF77, SLC38A12, S100A14, ZNF530, YY2, ALDH1L2, CHRNA7, BCL7B, DSTYK, HIP1, PEX5, NSMCE3, EXOC3L4, IL17RD, FAM111B, TMEM86B, PPP1R14D, WIZ, NPRL3, NEK3, TMEM8B, CACNB1, PLEKHG5, NSUN4, SLC14A1, LSM14B, PRMT9, GRIP1, FAM209B, GYS1, FAM117A, RAP1GAP, UVSSA
Column: 41392_2023_1511_MOESM2_ESM.xlsx-E6b_Regulatory_unit_top_genes-Unnamed_1077
Caption: to various clusters using well-established sets of marker genes (Fig. 3c and Supplementary Data **1**)  Supplementary Data 1

Genes (39): MAB21L4, ANGPTL4, SLCO2A1, VWA2, KAT2A, MLH1, LXN, VPS11, GALNT17, WASF3, ZNF737, THAP6, NFS1, ZNF717, CCNF, DDX28, ZNF324B, CLYBL, OCA2, UFL1, SNCG, PSKH1, SGSM1, ESYT3, MFSD11, ZNF254, ZNF432, SLC24A3, CCPG1, PIMREG, SLC4A1AP, METTL6, PRSS21, ZKSCAN5, FGF11, CYP2C18, TMEM25, ZNF669, B3GAT1
Column: 41392_2023_1511_MOESM2_ESM.xlsx-E6b_Regulatory_unit_top_genes-Unnamed_1078
Caption: to various clusters using well-established sets of marker genes (Fig. 3c and Supplementary Data **1**)  Supplementary Data 1

Genes (46): EIF3C, BATF2, GIPC2, SLC25A27, PLA2G4A, ASB2, GBP4, APOL2, YOD1, IDO1, REEP1, TTC14, TAP1, CIITA, S100A5, SOBP, TNNI3, HLA-DOA, MCM9, ST8SIA4, WARS1, CX3CL1, STAT1, TRIM69, IRF1, CD74, APOL6, PARP14, GBP5, FCER1A, HSPBAP1, NLRC5, CD207, MOB3C, HLA-DMA, WDR35, BIRC3, RFX5, AQP10, TRIM55, PHLPP1, PSMB9, GBP1, MST1, CX3CR1, ZNF646
Column: 41392_2023_1511_MOESM2_ESM.xlsx-E6b_Regulatory_unit_top_genes-Unnamed_1079
Caption: to various clusters using well-established sets of marker genes (Fig. 3c and Supplementary Data **1**)  Supplementary Data 1

Genes (38): H4C3, OLFML3, CYP2A6, MTBP, R3HDML, MAMDC2, PTCHD4, SLC30A3, FGD1, TNFRSF13B, TOMM34, GEMIN5, EIF5AL1, RAP1GAP, ADORA3, CASTOR1, SUSD2, BACC1, CYGB, HSF5, FDCSP, MYBBP1A, SOX3, TMPO, APLN, SLAIN1, GABRB1, CNIH3, ZNF443, ACP5, ZNF70, SLC13A2, CXCL14, KRT81, MATN4, TRAF3IP3, GNMT, ROR2
Column: 41392_2023_1511_MOESM2_ESM.xlsx-E6b_Regulatory_unit_top_genes-Unnamed_1080
Caption: to various clusters using well-established sets of marker genes (Fig. 3c and Supplementary Data **1**)  Supplementary Data 1

Genes (33): APBB3, WDR72, CACTIN, NAIF1, ZNF408, FAM193A, GMEB1, AFAP1, PPARGC1A, CCDC126, GATA2, B3GALNT1, ZNF2, ZNF416, RUNX2, UBIAD1, LTB, FBXL22, ITPR1, LRRC57, PODXL2, CLU, ZNG1B, STAP1, SFXN4, TP53I13, FAM124A, TARS2, SLC26A7, FAM107A, FOXI1, PPP1R3C, C19orf47
Column: 41392_2023_1511_MOESM2_ESM.xlsx-E6b_Regulatory_unit_top_genes-Unnamed_1081
Caption: to various clusters using well-established sets of marker genes (Fig. 3c and Supplementary Data **1**)  Supplementary Data 1

Genes (42): TIMM50, FARS2, MCUB, TIE1, RINT1, H1-1, BTNL9, SLC9A7, SYCE2, PKNOX1, CSPG4, H4C3, TMEM242, ENTPD6, FASTKD5, MORC4, UBE2T, SPOCK3, CDK2, TNNT3, TEAD4, MFAP2, PCNA, PTPN14, NFYB, RIPPLY3, SYDE1, UTP25, TNNC2, BAX, TRIM9, WDFY2, NUDT19, MEGF6, CIAO3, PHLPP2, ZNF438, TRIM74, UQCC6, RNF223, RUMY4, UNG
Column: 41392_2023_1511_MOESM2_ESM.xlsx-E6b_Regulatory_unit_top_genes-Unnamed_1082
Caption: to various clusters using well-established sets of marker genes (Fig. 3c and Supplementary Data **1**)  Supplementary Data 1

Genes (40): ADGRL4, CCL23, PCBP4, NCBP1, ELFN1, LSMEM1, SLC35G2, TMEM187, CNNM3, NDUFAF4, HECW2, WDR20, SCN1B, METTL4, ZNF813, CIITA, SCNN1B, LPIN3, SERPINB7, ANO6, NBPF3, PIMREG, ZNF841, SECTM1, SLC60A2, TIGD2, LAMB2, ACOX2, TADA1, ADAT2, RNF125, EFNA1, ZNF587B, PLEK2, RANBP3, HES6, RGS13, WDR27, MST1, DXO
Column: 41392_2023_1511_MOESM2_ESM.xlsx-E6b_Regulatory_unit_top_genes-Unnamed_1083
Caption: to various clusters using well-established sets of marker genes (Fig. 3c and Supplementary Data **1**)  Supplementary Data 1

Genes (41): PGBD3, CEP170, RFFL, CHRNA10, ADAMTSL3, PARS2, CEP85, YEATS2, CCDC175, ZNF559, MSANTD3, LDHC, PLAUR, RGS1, ERLN, UTF1, SAG, CACNA2D3, DDTL, FCGR2B, EFCAB11, QTGAL, SNX16, ACTR3C, CNIH3, FAM163A, ARL17B, BRPF3, POLR1C, MROH1, TPTE2, PDE4A, BAG2, SETDB2, DUSP2, AZU1, INPP5B, NIF3L1, RUNX3, IL6R, CRIP3
Column: 41392_2023_1511_MOESM2_ESM.xlsx-E6b_Regulatory_unit_top_genes-Unnamed_1084
Caption: to various clusters using well-established sets of marker genes (Fig. 3c and Supplementary Data **1**)  Supplementary Data 1

Genes (40): PEG10, GFOD2, SOBP, RFTN2, EAF2, PNO1, TFF1, CLYBL, IPO9, HAUS5, FAM168A, AP3M2, WDR4, SATB2, COL24A1, TMEM97, BANP, C11orf68, PDE6D, C19orf12, FAM110B, CDCA7, HPDL, KPNB1, RNF2, ABCE1, PRR5, MBLAC1, LDOC1, ITGB7, CNTNAP3B, CDKN1A, RLIG1, SLC23A2, UNG, NUDT15, AQP8, MCM2, AMER1, NRL
Column: 41392_2023_1511_MOESM2_ESM.xlsx-E6b_Regulatory_unit_top_genes-Unnamed_1085
Caption: to various clusters using well-established sets of marker genes (Fig. 3c and Supplementary Data **1**)  Supplementary Data 1

Genes (38): INKA2, ABHD4, XDH, PAOX, ALKAL1, COL17A1, KRABD3, DHDDS, CCN5, ATXN2, MRI1, SYNE2, ZNF618, GON4L, AGAP6, PTK2B, PAFAH2, FGD3, PRX, TLK2, ICE1, ZNF772, THOC5, ZNF92, ZNF607, CA13, ZC3H8, ELN, HVCN1, SEMA4G, MT1H, BDKRB1, KNL1, RAG1, UST, SULT1B1, LGALS9C, ZC3H13
Column: 41392_2023_1511_MOESM2_ESM.xlsx-E6b_Regulatory_unit_top_genes-Unnamed_1086
Caption: to various clusters using well-established sets of marker genes (Fig. 3c and Supplementary Data **1**)  Supplementary Data 1

Genes (34): ELAC1, RRAGB, THAP1, ZNF597, CCL20, ZNF827, KISS1, PTBP2, GRM6, NUP210, GPC4, SPTBN4, CHM, SLC34A2, ARMCX4, SMIM11, RNF125, HNRNPA1L2, OTULIN, ADRB2, IL26, CUX1, DCHS1, FBXL19, TEP1, METTL2B, SLX4IP, PHACTR2, CLDN3, STAT4, SCAMP5, EFNA4, MED20, MANEA
Column: 41392_2023_1511_MOESM2_ESM.xlsx-E6b_Regulatory_unit_top_genes-Unnamed_1087
Caption: to various clusters using well-established sets of marker genes (Fig. 3c and Supplementary Data **1**)  Supplementary Data 1

Genes (38): SLC26A7, NCR3, GRIN3B, DET1, TMEM187, NUDT17, DMD, PTGDR, POU5F1, TRAT1, SNCAIP, SH3RF3, GNGT1, KIAA0319, CPNE5, PPP4R4, ADRA2A, ANO4, PECR, INTS3, ABCA6, NLRP8, TTC36, CHD8, ALMS1, BACE1, SCUBE1, IL22RA1, ZBTB41, ACOT1, SMG7, SLC5A9, KCNIP1, HHLA2, ZNF649, NCAPD3, TMEM100, IRX5
Column: 41392_2023_1511_MOESM2_ESM.xlsx-E6b_Regulatory_unit_top_genes-Unnamed_1088
Caption: to various clusters using well-established sets of marker genes (Fig. 3c and Supplementary Data **1**)  Supplementary Data 1

Genes (41): PLXNA2, TTC36, FUBP1, GALNT6, TMEM117, ZNF512, TMEM45A, PCIF1, FAM32A, CCNH, LIMS2, GREB1L, FBXO39, TEX12, LKAAEAR1, RGS3, OCA2, CEP250, ZNF43, HCFC2, LYG2, ZNF837, FGF14, HR, CHST11, PLEKHG7, SEC14L2, PDE5A, MARS2, TXNL4B, ADAMTS1, TUBA1C, AREG, CYP2D6, TMC1, NEB, MISO1, TASP1, ZNF462, COL17A1, HLA-G
Column: 41392_2023_1511_MOESM2_ESM.xlsx-E6b_Regulatory_unit_top_genes-Unnamed_1089
Caption: to various clusters using well-established sets of marker genes (Fig. 3c and Supplementary Data **1**)  Supplementary Data 1

Genes (38): SYDE2, THBS4, OXGR1, SFTPD, PRF1, BRCC3, RASGRF2, GABRB2, TLR6, PKD2L1, SERPINB4, GZMB, NAV3, TRIM65, SFT2D3, JAKMIP1, GBGT1, PNOC, POT1, SDK1, SERPINB9, OSGEP, GZMH, SFTPB, WDSUB1, EIF1AY, MRC1, ITM2A, BLOC1S3, ACKR3, NOS2, NUPR2, RHOBTB1, MLKL, ATP6V0D2, RASGRP3, ZFP28, FIBIN
Column: 41392_2023_1511_MOESM2_ESM.xlsx-E6b_Regulatory_unit_top_genes-Unnamed_1090
Caption: to various clusters using well-established sets of marker genes (Fig. 3c and Supplementary Data **1**)  Supplementary Data 1

Genes (37): FLNB, SH3RF3, AP3M2, SYMPK, EFNB2, FAM76B, MICA, S1PR2, ZNF449, MYH7B, TLCD5, POLR3G, CATSPERB, MPPED2, POLE2, AMZ1, EXTL2, INTS7, ECRG4, ZNG1F, ADAP1, ZNF860, NFX1, PAPOLG, SYNGAP1, RCC1, ZCWPW1, CARD11, ANO8, CCDC33, PSEN2, RTL8A, NBPF15, RORB, TTI1, CYP39A1, ZC3H3
Column: 41392_2023_1511_MOESM2_ESM.xlsx-E6b_Regulatory_unit_top_genes-Unnamed_1091
Caption: to various clusters using well-established sets of marker genes (Fig. 3c and Supplementary Data **1**)  Supplementary Data 1

Genes (33): CILP2, ANKRD34A, DDX60L, CNRIP1, WWP2, ACTR3B, SHPK, HS3ST3B1, FLNC, SLC9A5, FMOD, FICD, CLEC3A, NKAPL, PFAS, RNF215, ZSWIM8, PDCD2L, DNHD1, SGPP1, ADCY5, PARVB, AMBRA1, CYB5R5, TMEM117, MFGE8, ZXDB, CRTAM, TMC8, FLT4, MROH7, ZNF525, PLEKHN1
Column: 41392_2023_1511_MOESM2_ESM.xlsx-E6b_Regulatory_unit_top_genes-Unnamed_1092
Caption: to various clusters using well-established sets of marker genes (Fig. 3c and Supplementary Data **1**)  Supplementary Data 1

Genes (35): ZNF365, RAB33A, FERMT2, ZNF433, FAM124B, RUSC1, RTN4IP1, PLAC9, ZNF75D, P3H4, WDR72, ZNF417, CXCL2, ST3GAL5, ESR1, MMP28, SLC45A3, DLAT, SLC25A44, ZNF519, BRF2, ZNF620, OTUD3, SVEP1, PTER, TNFRSF17, BMS1, NAGPA, MS4A1, DCN, TRIM3, TSHZ3, MOBP, ROR1, RGS2
Column: 41392_2023_1511_MOESM2_ESM.xlsx-E6b_Regulatory_unit_top_genes-Unnamed_1093
Caption: to various clusters using well-established sets of marker genes (Fig. 3c and Supplementary Data **1**)  Supplementary Data 1

Genes (39): SYNPO2, ZSCAN21, CTPS1, SUPT3H, ZNF776, IL1RAP, MAP6D1, ANXA4, EFNB2, TAF2, MUC5B, KAT2B, PTPRH, GMEB2, SLC7A6, ANKRD13D, STIMATE, SPIRE2, FAM111B, PWWP2A, BBS2, BMX, BBS12, EP300, FAM161B, ACY3, IRAG2, NKX3-1, MANEA, PHF13, HAUS2, SLC45A4, CD163L1, ZBTB37, ANKRD23, MYSM1, ZXDB, FAM220A, ZNF502
Column: 41392_2023_1511_MOESM2_ESM.xlsx-E6b_Regulatory_unit_top_genes-Unnamed_1094
Caption: to various clusters using well-established sets of marker genes (Fig. 3c and Supplementary Data **1**)  Supplementary Data 1

Genes (37): GATA2, ANKRD2, KCNJ1, PRSS36, IL4, PDCD2L, GAL3ST4, SULT1E1, SLC1A1, DMRTC1, PTCRA, TMTC4, RMI2, GPANK1, LILRA4, CSRP2, NDST3, DERL3, CBFA2T3, NEB, SLC6A15, FANCB, EFHD1, FOXN1, PES1, PXDN, DPYSL3, CD1D, WNT10A, MINDY3, LRRC2, ST7L, ARHGAP22, CEL, BBOX1, LSAMP, ZNF658
Column: 41392_2023_1511_MOESM2_ESM.xlsx-E6b_Regulatory_unit_top_genes-Unnamed_1095
Caption: to various clusters using well-established sets of marker genes (Fig. 3c and Supplementary Data **1**)  Supplementary Data 1

Genes (45): FRYL, ZMYM2, RBM41, LMAN1, INTS6L, TNS1, SHPRH, ZNF770, STRN3, PLCXD3, KCNQ3, HCAR2, MEX3A, SDR42E2, MGA, UBXN7, MC1R, ALDH4A1, TIRAP, DIP2C, SMARCAD1, NOS2, C20orf204, DCTN4, MGAT3, CD96, FOXG1, STYK1, ANOS1, KLHL27, ZNF782, HEXD, SLC25A46, HNF4G, REPS1, SULT1E1, TRIP11, ARHGEF40, PPARGC1A, ZNF497, MARS2, ZNF180, NPFFR1, FKBP1C, DCLRE1A
Column: 41392_2023_1511_MOESM2_ESM.xlsx-E6b_Regulatory_unit_top_genes-Unnamed_1096
Caption: to various clusters using well-established sets of marker genes (Fig. 3c and Supplementary Data **1**)  Supplementary Data 1

Genes (38): GARNL3, HSD17B8, WNT4, PHYHIP, CCR10, BBOX1, RPTN, ICAM3, DKKL1, ZNF142, OCA2, H2AB1, WNT3A, KRI1, FHIP1A, ZNF35, WNT10A, IL27RA, KLRB1, MED20, SERPINB5, DACT2, RBMXL1, FERMT1, DROSHA, TRPM6, LY9, ARSJ, FICD, CTPS1, ZNF483, ZNF595, ZSWIM1, NRAP, ADAD2, TRAT1, ZNF573, ZNF747
Column: 41392_2023_1511_MOESM2_ESM.xlsx-E6b_Regulatory_unit_top_genes-Unnamed_1097
Caption: to various clusters using well-established sets of marker genes (Fig. 3c and Supplementary Data **1**)  Supplementary Data 1

Genes (39): EPHB2, CNNM3, KYAT3, PENK, ACSL6, FBXO6, PLSCR4, TAC3, MICAL2, RAD51B, BCOR, SYTL5, HMCN1, NCOA6, FAT2, EID3, OBSCN, ZNF563, BAG4, ANO8, FILIP1L, VASH1, VPS45, IGF1, VMAC, ZNF224, USP19, ZNF621, C14orf39, B3GLCT, JDP2, COL17A1, ZBED8L, GALC, SNX33, WBP1L, SYNC, GOLGA8H, MBTD1
Column: 41392_2023_1511_MOESM2_ESM.xlsx-E6b_Regulatory_unit_top_genes-Unnamed_1098
Caption: to various clusters using well-established sets of marker genes (Fig. 3c and Supplementary Data **1**)  Supplementary Data 1

Genes (44): ARTN, ACBD5, ZDHHC9, USP35, GPR180, BRWD3, INTS14, KDM3B, FBXO10, CASD1, C5AR2, EPOP, TBC1D9, PLEKHA6, MACIR, DICER1, EPS8, DIABLO, TM9SF1, SKIL, KRT31, SLC7A11, SLC9D1, SIPA1L1, MKLN1, MAP3K10, CSNK1G3, CHUK, DOCK1, CDKN1C, CPD, NIN, RAP1GAP2, ELN, SEC14L1, ZNF329, SLC60A2, KLHL5, RBMS3, GOLGB1, PIKFYVE, FXYD1, ERBIN, RASEF
Column: 41392_2023_1511_MOESM2_ESM.xlsx-E6b_Regulatory_unit_top_genes-Unnamed_1099
Caption: to various clusters using well-established sets of marker genes (Fig. 3c and Supplementary Data **1**)  Supplementary Data 1

Genes (43): SH3TC1, FAM209B, SLC1A2, ATP13A1, SMAD7, LRSAM1, MCF2L, PPP1R13B, FOXP4, ZNF563, APPBP2, MUC2, COPB1, DUSP2, ENTPD8, NFXL1, PPARGC1A, SDR39U1, DHX35, CEP57L1, UBE2Q2, DUSP8, PCYOX1L, TTPA, GFPT1, LIX1L, KRABD3, MT1A, CCL23, MT1F, JADE1, TFF2, NLRP2, ATAD3A, ZNF25, NLK, CCNF, PDP2, RENBP, VDR, MRC2, CCDC68, PJA2
Column: 41392_2023_1511_MOESM2_ESM.xlsx-E6b_Regulatory_unit_top_genes-Unnamed_1100
Caption: to various clusters using well-established sets of marker genes (Fig. 3c and Supplementary Data **1**)  Supplementary Data 1

Genes (39): PROCR, GMIP, RLN1, TMEM185B, TBC1D22A, CCT6B, ABRAXAS2, UBA7, ACTG2, TMEM47, SNX11, IFRD1, CYP51A1, SLC35A4, CNTNAP3, CARS2, ZNF777, CCN1, SPC24, PTPRB, NRROS, FAM181A, COL4A5, RIPK1, PLEKHM2, BIRC2, ALDH18A1, PLAG1, PELI3, RILPL1, USP7, CDCA7, JAK3, FPGT, TBC1D2, SLC6A9, USP28, TTPAL, RAB33B
Column: 41392_2023_1511_MOESM2_ESM.xlsx-E6b_Regulatory_unit_top_genes-Unnamed_1101
Caption: to various clusters using well-established sets of marker genes (Fig. 3c and Supplementary Data **1**)  Supplementary Data 1

Genes (41): IL5RA, TYW2, KIF20A, JADE1, SP5, EID3, MED25, PALM2AKAP2, GSG1L, CEP41, RFC5, LYL1, WFDC6, TMEM191C, MAP7D3, IQCC, LSM11, EVL, ASB4, CFAP46, ZSCAN5A, PSIP1, E2F7, ACAD9, CENPI, MGA, SGO2, FAM163A, ADGRB2, AQP4, PIERCE2, UMODL1, SPDYE3, ENO3, HES6, AKR7A2, ABCC2, EARS2, TUBG1, RLN2, GLI3
Column: 41392_2023_1511_MOESM2_ESM.xlsx-E6b_Regulatory_unit_top_genes-Unnamed_1102
Caption: to various clusters using well-established sets of marker genes (Fig. 3c and Supplementary Data **1**)  Supplementary Data 1

Genes (37): GTF2A1, WDR74, EPOP, PRXL2C, CCN6, ADAMTS9, MEF2C, SRRM3, PPP1R9A, NR4A1, SLC16A11, ZMYND19, XPO7, CXCL8, ACAD11, CELF5, GALNT6, E2F8, GAL3ST4, GPR35, GABRB3, MSR1, NHLH1, LDLR, TMEM106A, FBXW10, CYP4V2, STRADA, MST1, NSUN3, KRT2, JMY, RLF, MTMR8, TAC3, MVB12B, FAM167A
Column: 41392_2023_1511_MOESM2_ESM.xlsx-E6b_Regulatory_unit_top_genes-Unnamed_1103
Caption: to various clusters using well-established sets of marker genes (Fig. 3c and Supplementary Data **1**)  Supplementary Data 1

Genes (40): ACSM3, SEMA6A, ELK1, EDNRB, CH25H, TMEM132A, IPO13, GATD1, SLC2A4RG, GPN2, PI3, OTUD3, LPCAT3, SLC67A2, NOX5, NAA35, STYX, DDX39B, CRLF2, XTBD1, IGFBP6, TTC33, TAF7L, MT3, RRP12, GNG4, RELL1, EXTL3, PMPCA, CDA, POMT2, LAMB2, MKRN2OS, CDK5, FJX1, VWCE, UGT1A8, HDX, MYBPC3, ABCG2
Column: 41392_2023_1511_MOESM2_ESM.xlsx-E6b_Regulatory_unit_top_genes-Unnamed_1104
Caption: to various clusters using well-established sets of marker genes (Fig. 3c and Supplementary Data **1**)  Supplementary Data 1

Genes (38): DOC2A, DOCK7, GOLT1B, LTK, CDKN1A, PRRG3, CYTH3, MLST8, ZNF599, NDRG3, FOXG1, NEK3, CNN1, ZBTB2, ENGASE, SCMH1, HOMER1, BBC3, FLRT3, CCL4, PDE7A, SEC23IP, PABIR3, ZC3H18, BORA, MATCAP1, POT1, PLEKHF2, SPEG, RTTN, HSD17B3, SMARCAL1, FERMT2, MBNL3, GIPC2, SYNJ1, ZNF44, APOD
Column: 41392_2023_1511_MOESM2_ESM.xlsx-E6b_Regulatory_unit_top_genes-Unnamed_1105
Caption: to various clusters using well-established sets of marker genes (Fig. 3c and Supplementary Data **1**)  Supplementary Data 1

Genes (38): CYB5R5, RGS14, POF1B, TATDN3, PPP1R35, FAM241B, RBBP8NL, TRIM5, RAP1GAP, GLI2, LGR4, GALNT13, UNC5B, ZBTB7C, EXOC6, TRIM7, ADH6, IGSF3, EGR1, HSD11B2, CDC42BPG, SETD4, PPARGC1B, POFUT1, DHDDS, PRODH, UBE4B, ALDH3B2, PTPN14, TPRN, MGLL, PLPP6, FLYWCH1, MED9, ITPKA, IL1R2, PRKAB2, DSN1
Column: 41392_2023_1511_MOESM2_ESM.xlsx-E6b_Regulatory_unit_top_genes-Unnamed_1106
Caption: to various clusters using well-established sets of marker genes (Fig. 3c and Supplementary Data **1**)  Supplementary Data 1

Genes (45): ZFP41, ADAMTSL4, TTC14, DYNC1LI1, PTPN12, RBM15, ZC3H7A, TRHDE, MCEMP1, OSGIN2, PNPLA6, EPB41, HIPK2, BHLHE41, USP32, TMEM86A, ZGLP1, FFAR4, ALPK3, MRC1, BTBD1, SLC39A10, CCNI, HSPA1L, ELMO1, GHDC, OSBPL11, ACTMAP, CXCR2, TCF7L2, GPD1, SPINDOC, ITPR2, DCP2, MSL3, NRIP1, OSBPL1A, GGT5, PPARG, LPL, AP1M1, CDC37, LTN1, PROSER1, SLC7A11
Column: 41392_2023_1511_MOESM2_ESM.xlsx-E6b_Regulatory_unit_top_genes-Unnamed_1107
Caption: to various clusters using well-established sets of marker genes (Fig. 3c and Supplementary Data **1**)  Supplementary Data 1

Genes (39): C1GALT1, DNAJC25, SHMT1, PLEKHG1, ZNF608, MTA2, ZNF614, SWSAP1, GTF2H2C, ZMYM5, NLRP12, U2AF1L4, SLC19A1, SHLD3, CLDN22, FCSK, TIRAP, MAMDC2, TRMT1, CHGB, ACOT8, RARA, ZNF16, DHRS9, ZNF205, ZNF263, HSD17B3, KRT16, TRMT44, EPB42, NCBP2AS2, CRABP2, MOB3B, EPM2A, TCEAL2, GPAT4, FHIP2A, NUAK2, NOMO1
Column: 41392_2023_1511_MOESM2_ESM.xlsx-E6b_Regulatory_unit_top_genes-Unnamed_1108
Caption: to various clusters using well-established sets of marker genes (Fig. 3c and Supplementary Data **1**)  Supplementary Data 1

Genes (45): MUC21, MAL, ZBTB2, DIO2, PRRG1, TPPP, HOPX, FXN, CPPED1, FOSB, TESK2, ETV4, JUNB, ATG4D, CSRNP1, ASPG, ECM1, NDFIP2, NFKBIZ, PDE4C, ARF6, CRNN, ZNF860, SCEL, TUBB6, WHAMM, PHEX, HSPB8, MTX3, IL18, TPRG1, TGFBI, LIN52, RASAL1, A2ML1, NUP98, ZNF714, HPGD, MAFF, KRT78, FAM25A, TPRN, REPS1, CYSRT1, SPRR3
Column: 41392_2023_1511_MOESM2_ESM.xlsx-E6b_Regulatory_unit_top_genes-Unnamed_1109
Caption: to various clusters using well-established sets of marker genes (Fig. 3c and Supplementary Data **1**)  Supplementary Data 1

Genes (44): SLC7A6, CCHCR1, TMEM200B, DENND4A, FZD8, ZNF862, TMPO, ZNF583, SLC43A1, OSBP2, BRCA2, POU2F2, PAXX, ZNRF2, ATAD2, PBX4, ARHGEF11, FAM111A, SP140, AARS2, NCAPG2, ATAD5, ARHGAP17, PLPPR3, XPO1, ARL10, SLC24A1, APBA2, FAM163A, BLTP3B, PCSK4, DIAPH3, ATRIP, COL4A5, ZNF302, TAF9B, TSPAN33, CEP135, NUDT13, CEP72, SUZ12, PRRC2A, ZKSCAN3, DTL
Column: 41392_2023_1511_MOESM2_ESM.xlsx-E6b_Regulatory_unit_top_genes-Unnamed_1110
Caption: to various clusters using well-established sets of marker genes (Fig. 3c and Supplementary Data **1**)  Supplementary Data 1

Genes (34): ZNF736, PLCXD3, TBCCD1, DUSP16, PTPRJ, HNRNPU, ZNF587, QSOX2, H3C4, H2AC16, TNFRSF11B, ACAD9, FOXI1, POU2F1, PBLD, ARHGEF2, ZSWIM5, ZBED6, TMEM229B, RNF25, CENPP, MIXL1, DGKB, IFFO2, ZBTB16, KLHL22, USP6, GPR65, PCYOX1L, CELSR3, NAA40, RNF17, CPLX1, CNTNAP3
Column: 41392_2023_1511_MOESM2_ESM.xlsx-E6b_Regulatory_unit_top_genes-Unnamed_1111
Caption: to various clusters using well-established sets of marker genes (Fig. 3c and Supplementary Data **1**)  Supplementary Data 1

Paper: PMC10256976 (part 21 of 42)
